Paper: PMC10776601 (part 4 of 47)
Source: Rummagene, which extracts columns of genes from supplementary tables. Genes are given as human symbols even where the study used another organism, and not in the table's order.

Column: 41598_2024_51427_MOESM2_ESM.xlsx-4_shScrDMSO_Jensen_Enrichr-Unnamed_14
Caption: DMSO and shMfn1 TMZ cells, respectively, detected in three replicates per condition (Supplementary Dataset **S1**)  Supplementary Dataset S1
Genes (350): ACO2, ACP1, ACTG1, ACTG2, ACTN1, ACTN4, ADAM10, ADAMTS1, ADAMTS4, AEBP1, AGA, AGRN, AK2, AK3, AKR1B1, ALDOA, ANLN, ANXA1, ANXA6, AP1B1, AP2A1, AP2B1, AP2M1, APEH, APEX1, APOE, ARHGDIA, ARL3, ARPC3, ARPC5, ARPC5L, ASNS, ATF6B, ATP1A1, ATP1A2, ATP6AP2, ATP6V0D1, ATP6V1B2, AZGP1, B2M, BASP1, BRK1, BUB3, C2, CALM1, CALML3, CALR, CANX, CAPRIN1, CAPZA2, CBX1, CCL5, CCT4, CCT5, CD2AP, CD44, CD47, CD81, CD9, CDC42, CDK2, CFL2, CHMP2A, CHPF, CLIC1, CLSTN1, CLTA, CLTC, COPE, COPG1, CORO1C, CP, CRMP1, CSF1, CTSC, CTSD, CTSZ, CTTN, CYCS, DAG1, DBI, DDB1, DHFR, DLD, DNAJA1, DNAJA2, DNASE2, DPYSL2, ECI1, EDF1, EEF1A2, EFTUD2, EHD1, EIF2S1, EIF3A, EIF3B, EIF3C, EIF4G1, EIF4H, ELAVL1, ENG, ENO1, ENO3, ENPP2, ESD, EZR, FBLN1, FIGNL1, FKBP4, FLNB, FN1, FSTL1, GAA, GAPDH, GART, GAS1, GDI2, GLG1, GM2A, GMFB, GNAI2, GNB1, GNS, GPNMB, GRB2, GSN, GSTP1, GUSB, H4C1, HADH, HEXA, HEXB, HIC2, HINT1, HK1, HMGB1, HMGB2, HNRNPA1, HNRNPAB, HNRNPF, HNRNPH1, HNRNPR, HNRNPU, HPRT1, HSP90B1, HSPA2, HSPA4, HSPD1, HSPE1, HSPG2, IDE, IDH2, IFI30, IGF2R, ILF2, IQGAP1, ITGA4, ITGA6, ITM2B, KIF23, KIF5B, KRT8, L1CAM, LAMB1, LAMC1, LAMP1, LAMP2, LDHA, LDHB, LDLR, LGALS1, LGALS3, LGMN, LMNA, LMNB1, LTA4H, MAGOHB, MCAM, MCM2, MCM5, MCM6, ME1, MIF, MLANA, MMP14, MOGS, MSN, MYH9, MYL12A, MYL6, NAGLU, NAMPT, NCAM1, NCSTN, NDRG1, NEO1, NME1, NRCAM, NUCB1, OLA1, PABPC1, PACSIN2, PAFAH1B1, PAPLN, PARK7, PCOLCE, PCSK9, PDIA6, PEBP1, PEPD, PFN1, PGD, PGM1, PHGDH, PLAUR, PLOD1, PLOD2, PLTP, PLXND1, POFUT4, PPA1, PPIA, PPP2CA, PPT1, PPT2, PRCP, PRDX6, PREP, PROS1, PSMA4, PSMA6, PSMA7, PSMB2, PSMB3, PSMC1, PSMC3, PSMC5, PSMC6, PSMD1, PSMD4, PSPC1, PSPH, PURB, PVR, PYGM, RAB10, RAB11A, RAB7A, RAD23B, RAN, RANGAP1, RAP2C, RBBP4, RBBP7, RBM3, RCC2, RDX, REXO2, RHOG, ROBO1, RPL10A, RPL10L, RPL34, RPL6, RPL7, RPL7A, RPL8, RPLP0, RPS14, RPS16, RPS3, RPS6, RPSA, RUVBL1, SCLY, SDF4, SEMA4B, SEMA4C, SERPINC1, SERPINE2, SERPINF1, SF3B1, SGCE, SGSH, SH3GL1, SIL1, SLC25A5, SLC39A10, SLC3A2, SLC7A1, SNCA, SNRPA1, SNRPD2, SNRPD3, SNRPE, SNX1, SOD1, SORT1, SPARC, SPTAN1, SPTBN1, SRI, SRSF1, ST3GAL1, STC1, STIP1, STUB1, SYNCRIP, SYNGR1, TALDO1, TAX1BP3, TBCA, TCEA1, TFG, TFRC, THBS1, THOP1, TIMP1, TIMP2, TKT, TPD52L2, TPM1, TPT1, TSN, TSPAN4, TUBA4A, TUBB4B, TWSG1, TXN, TYR, TYRP1, UBE2D3, UBE2K, UBE2L3, UBE2N, UCHL3, UFC1, UGP2, UXS1, VPS26A, VPS26B, VPS28, VPS37C, VPS4A, VPS4B, XPO1, YBX1, YWHAB, YWHAG, YWHAH

Column: 41598_2024_51427_MOESM2_ESM.xlsx-4_shScrDMSO_Jensen_Enrichr-Unnamed_15
Caption: DMSO and shMfn1 TMZ cells, respectively, detected in three replicates per condition (Supplementary Dataset **S1**)  Supplementary Dataset S1
Genes (332): ACLY, ACTG1, ACTG2, ACTN4, ACTR1A, ADAM10, AGA, AGT, AK2, AK3, AKR1A1, AKR1B1, ALDH9A1, ALDOA, ANLN, ANP32B, ANP32E, ANXA5, ANXA6, AP2A1, AP2B1, AP2M1, APEH, APEX1, APOE, ARCN1, ARHGDIB, ARPC1B, ARPC5L, ASNS, ATIC, ATP1A1, ATP1A2, ATP6V0D1, ATP6V1E1, B2M, B3GNT2, BASP1, BCAT1, BUB3, C2, CA6, CALM1, CALR, CALU, CAPZA1, CAPZA2, CBX1, CCL5, CCT4, CD81, CD9, CDC42, CDK2, CHMP2A, CHMP4B, CHSY3, CLIC1, CLSTN1, CLTA, CLTC, COL1A1, COPS4, COPS7A, CPE, CRK, CST3, CTSC, CTTN, CX3CL1, CYCS, DBI, DCPS, DHFR, DNAJC3, DPP3, DPYSL2, EDF1, EEF1A1, EEF1A2, EEF2, EFHD2, EFNA5, EFTUD2, EIF2S1, EIF3A, EIF3B, EIF5A, ELAVL1, EMILIN1, ENG, ENO1, ENO3, EVA1B, EZR, FBLN1, FBLN5, FLNA, FLNB, FN1, FTH1, GAPDH, GART, GAS1, GDI2, GLA, GLG1, GLO1, GNAI2, GNG12, GNS, GOT2, GPC1, GPC6, GPNMB, GSN, H3C1, H4C1, HADH, HK1, HNRNPA1, HNRNPA2B1, HNRNPR, HNRNPU, HPRT1, HSP90B1, HSPA2, HSPD1, HSPG2, HYOU1, IDH2, IFI30, IGF2R, ILF3, IMPA1, IPO5, IQGAP1, ITM2B, KIF5B, KPNA2, KRT8, LAMB1, LAMC1, LAMP1, LAMP2, LASP1, LDHA, LDLR, LGALS1, LGALS3, LIPA, LMNA, LMNB1, LOXL3, MAN2B1, MANF, MAP4, MAT2A, MCM2, MCM5, MCM6, MCM7, MET, MFGE8, MINPP1, MOGS, MSN, MYH9, MYL12A, NARS1, NCAM1, NDRG1, NEO1, NEU1, NONO, NPEPPS, NRCAM, NUCB1, NUDCD2, NUDT21, OLA1, OXCT1, PARK7, PCBP2, PCMT1, PCOLCE, PCSK9, PDCD6, PDIA4, PDIA6, PEPD, PFKP, PGD, PGK1, PHGDH, PLAUR, PLOD1, PLOD2, PLXND1, PPA1, PPIA, PPIB, PPM1G, PPP1CB, PPP2CA, PRDX2, PRDX3, PRDX6, PROS1, PSMA6, PSMB3, PSMB4, PSMB5, PSMB6, PSMC1, PSMC2, PSMC3, PSMD1, PSMD4, PSMD6, PSPC1, PURB, PVR, PYGM, RAB10, RAB11A, RAB14, RAB1B, RAB7A, RAC1, RAET1E, RAN, RANGAP1, RBM3, RDX, ROBO1, RPL10A, RPL10L, RPL13A, RPL18, RPL19, RPL34, RPL35A, RPL6, RPL7, RPL7A, RPL8, RPLP0, RPS10, RPS13, RPS14, RPS16, RPS19, RPS2, RPS4X, RPS5, RPS6, RPSA, RUVBL1, SDCBP, SDF4, SERBP1, SERPINF1, SERPINH1, SF3B1, SFPQ, SGSH, SH3GL1, SIL1, SLC25A5, SLC3A2, SLC7A1, SMPD1, SNCA, SND1, SNRPA1, SNRPB, SNRPD3, SNRPE, SNX1, SNX2, SNX3, SOD1, SPR, SPTBN1, SRI, STUB1, SULF2, SUMF1, SYNCRIP, SYNGR2, TAGLN2, TALDO1, TAX1BP3, TBCA, TCP1, TF, TFG, TFRC, THBS1, THOP1, TIMP1, TSN, TSPAN4, TSPAN9, TUBA1C, TUBA4A, TUBB3, TWF1, TWSG1, TXN, TXNDC12, TXNDC17, TXNL1, TYRP1, UBA1, UBE2D3, UBE2K, UBE2L3, UCHL3, UNC5C, UXS1, VCL, VPS26A, VPS26B, VPS35, VPS37B, XPO1, YBX1, YWHAB, YWHAG, YWHAZ

Column: 41598_2024_51427_MOESM2_ESM.xlsx-4_shScrDMSO_Jensen_Enrichr-Unnamed_16
Caption: DMSO and shMfn1 TMZ cells, respectively, detected in three replicates per condition (Supplementary Dataset **S1**)  Supplementary Dataset S1
Genes (304): ACP1, ACTG1, ACTN4, ADAM17, ADAM9, ADAMTS4, ADH5, AGA, AGRN, AGT, ALDOA, ANLN, ANP32B, ANXA5, ANXA6, AP2A1, AP2B1, AP2M1, APEH, APEX1, APOD, APOE, ARCN1, ARHGDIB, ARPC5L, ARSB, ATIC, ATP1A1, ATP1A2, ATP6V0D1, ATP6V1E1, B2M, BLVRA, BUB3, C2, CA14, CA6, CALM1, CALR, CANX, CAP1, CCL5, CCT7, CD2AP, CD47, CD81, CD9, CDC42, CDH13, CDH2, CDK2, CFL1, CHSY3, CLN5, CLSTN1, CLTA, COPE, CORO1C, COTL1, CP, CRK, CS, CST3, CTSB, CTSC, CTSZ, CYB5A, DAG1, DBI, DCPS, DDB1, DDR2, DDX39B, DKK3, DLD, DNAJC3, DPYSL2, DPYSL3, EEF1A1, EEF1A2, EFNA5, EHD1, EIF2S1, EIF3A, EIF3B, ELAVL1, ENG, ENO1, ENO3, ESD, EZR, FBLN5, FKBP4, FLNA, FLNB, FN1, FSTL1, G3BP1, GALK1, GANAB, GLA, GLG1, GLRX3, GNAI2, GNAS, GNB1, GNPTG, GNS, GPC6, GPNMB, GRB2, GUSB, H3C1, H4C1, HEXA, HINT1, HK1, HMGB1, HMGB2, HNRNPC, HNRNPL, HNRNPR, HNRNPU, HSPA13, HSPA8, HSPD1, HSPG2, HYAL1, IDE, IDH2, IFI30, IGF2R, ILF3, IMPDH2, IPO5, IQGAP1, ITGA6, ITM2B, ITPA, KIF5B, KPNB1, L1CAM, LAMB1, LAMC1, LAMP1, LAMP2, LASP1, LDHB, LGALS3, LGMN, LMAN2, LMNA, LMNB1, MAP4, MARCKS, MCM2, MCM6, ME1, MFGE8, MGAT5, MIF, MLANA, MOGS, MSN, MYADM, MYH9, NAGLU, NCAM1, NDRG1, NECAP2, NEDD4, NPC1, NPEPPS, NSFL1C, OXCT1, P4HB, PABPC1, PAFAH1B1, PARK7, PCMT1, PCSK9, PDCD6, PDIA6, PEBP1, PEPD, PFKP, PFN1, PGAM1, PGD, PGK1, PGLS, PHGDH, PLBD2, PLS3, PPA1, PPIA, PPIC, PPP1CB, PPP2CA, PRDX1, PRDX2, PRDX3, PRDX6, PREP, PROS1, PSAT1, PSMA1, PSMA7, PSMB3, PSMB4, PSMB5, PSMB6, PSMC1, PSMD1, PSMD2, PSMD4, PSMD6, PTBP1, PTGDS, PURB, PVR, QSOX1, RAB11A, RAB14, RAC1, RACGAP1, RAET1E, RANGAP1, RAP1A, RBBP4, RBBP7, RCC2, RDX, ROBO1, RPL10A, RPL11, RPL24, RPL34, RPL6, RPL7, RPL8, RPS10, RPS11, RPS13, RPS14, RPS16, RPS18, RPS19, RPS3, RPS4X, RUVBL1, SCRN1, SDCBP, SERPINH1, SERPINI1, SF3B1, SFPQ, SGCE, SGSH, SH3GL1, SIL1, SLC25A5, SLC3A2, SLC7A1, SMPD1, SNCA, SND1, SNRPB, SNRPD2, SNX3, SOD1, SRI, SRSF2, ST3GAL1, ST3GAL6, STC1, STIP1, STUB1, SYNGR1, TAX1BP3, TF, THBS1, TPT1, TSN, TUBA1A, TUBA4A, TUBB6, TWF1, TXN, TYR, TYRP1, UGP2, UPF1, UXS1, VCL, VPS28, VPS35, VPS4A, WDR1, XPO1, YBX1, YWHAB, YWHAH, YWHAZ

Column: 41598_2024_51427_MOESM2_ESM.xlsx-4_shScrDMSO_Jensen_Enrichr-Unnamed_17
Caption: DMSO and shMfn1 TMZ cells, respectively, detected in three replicates per condition (Supplementary Dataset **S1**)  Supplementary Dataset S1
Genes (293): ACP2, ACTG1, ACTN4, ACTR2, ADAM9, ADAMTS1, ADH5, AEBP1, AGRN, AIMP1, AK2, AKR1B1, ALDOC, ANLN, ANXA6, AP2A1, AP2B1, AP2M1, APEH, APEX1, APOE, ARCN1, ARHGDIB, ARPC5L, ARSB, ASL, ATP1A1, ATP1A2, ATP6V0D1, ATP6V1B2, ATP6V1E1, ATP6V1H, B2M, BASP1, CA6, CALM1, CALR, CANX, CAP1, CAPZB, CCL5, CCT8, CD109, CD2AP, CD44, CD9, CDC42, CDH2, CDK2, CFL1, CHMP2A, CHMP3, CHMP4B, CLIC1, CLSTN1, CLTA, CLTC, CORO1C, CP, CPD, CRELD2, CS, CST3, CTSB, CTSC, CTSD, CX3CL1, CYB5A, CYCS, DAG1, DKK3, DLD, DNAJA2, DNAJB11, DPP7, DPYSL2, DPYSL3, EEF1A1, EEF1A2, EEF2, EFNA5, EHD1, EHD4, EIF3B, EIF3F, EIF3I, EIF4H, EIF5, ELAVL1, EMILIN1, ENG, ENO1, ENO3, ESD, EZR, FBLN1, FBLN5, FKBP1A, FLNA, FLNB, FSTL1, FTH1, G3BP1, GANAB, GAPDH, GAS1, GLA, GLRX5, GM2A, GNAI2, GNAS, GNPTG, GPC1, GRB2, GSR, GUSB, H3C1, HADH, HINT1, HK1, HMGB1, HNRNPC, HNRNPK, HNRNPR, HNRNPU, HPRT1, HSP90AA1, HSP90B1, HSPD1, HSPG2, HSPH1, HYOU1, IDE, IGF2R, IMPA1, IPO5, ITGA6, ITM2B, KHSRP, KIF23, KIF5B, KPNA2, L1CAM, LAMC1, LAMP1, LAMP2, LASP1, LDHA, LDHB, LGALS1, LGALS3, LGMN, LIPA, LMNA, LMNB1, MAGOHB, MAN1C1, MANF, MAP4, MAPRE1, MAT2A, MCM3, MCM6, MDH2, ME1, MINPP1, MLANA, MSN, MTHFD1, MYH9, MYL12A, NAGLU, NARS1, NCSTN, NECAP2, NEDD4, NME1, NPEPPS, NPM1, NUCB1, NUDCD2, OTUB1, P4HB, PACSIN2, PAFAH1B1, PARK7, PCSK9, PDIA4, PEPD, PFN1, PGK1, PGLS, PGP, PLOD1, PLOD3, PLS3, PPIB, PPP1CB, PPP2CA, PRDX2, PREP, PSMA1, PSMA7, PSMB1, PSMB2, PSMB4, PSMD1, PSMD2, PSMD4, PSMD6, PSME3, PSPC1, PSPH, PURB, PVR, PYGM, QSOX1, RAB10, RAB11A, RAB14, RAB1B, RAB7A, RAC1, RACGAP1, RAD23B, RAET1E, RAN, RANGAP1, RAP1A, RBBP4, RBM3, RHOG, ROBO1, RPL10A, RPL19, RPL6, RPL7, RPL8, RPS10, RPS14, RPS16, RPS18, RPS19, RPS2, RPS3, RPS4X, RUVBL1, SCLY, SCPEP1, SCRG1, SDCBP, SDF4, SGCE, SIL1, SMPD1, SNCA, SND1, SNRPB, SNRPD3, SNRPE, SNX1, SNX2, SNX3, SOD1, SPTBN1, SRI, ST3GAL1, SUMF1, SYNCRIP, SYNGR1, SYNGR2, TAGLN2, TCEA1, TCN2, TF, THBS1, TIMP1, TIMP2, TKT, TLN1, TMPO, TPT1, TSPAN4, TUBA1A, TUBA1C, TUBB3, TWSG1, UBE2I, UCHL3, UGP2, VPS35, XPO1, YWHAQ

Column: 41598_2024_51427_MOESM2_ESM.xlsx-4_shScrDMSO_Jensen_Enrichr-Unnamed_18
Caption: DMSO and shMfn1 TMZ cells, respectively, detected in three replicates per condition (Supplementary Dataset **S1**)  Supplementary Dataset S1
Genes (262): ACP2, ACTG2, ACTN4, ACTR1A, ACTR2, ADAM17, ADH5, ADSL, AGT, AKR1B1, ALDOC, AP2A1, AP2M1, APEH, APEX1, APOE, ARHGDIA, ARHGDIB, ARSB, ATIC, ATP1A1, ATP6V0D1, ATP6V1E1, B2M, BASP1, BMP1, BOC, BZW1, CALM1, CALR, CAND1, CANX, CBX3, CCL5, CD44, CD47, CD9, CDC42, CDH13, CDH2, CDK2, CFL2, CHID1, CHMP2A, CHMP4B, CHSY3, CLIC1, CLSTN1, CLTA, COL1A1, COPE, CREG1, CST3, CTSB, CTSC, CTSD, CTTN, CX3CL1, DAG1, DBNL, DCPS, DDR2, DDX39B, DNAJA1, DNAJB11, DPP7, DPYSL2, EDF1, EEF1A1, EEF1G, EHD1, EIF4H, EIF5A, ELAVL1, ENG, ENO1, ENO3, ENPP2, ESD, EWSR1, EZR, FAM3C, FBLN5, FKBP1A, FLNA, FTH1, GALK1, GANAB, GAPDH, GLA, GM2A, GNAI2, GNB1, GPC6, GPNMB, GRB2, GSTO1, GUSB, H3C1, H4C1, HADH, HDGF, HINT1, HK1, HMGB1, HNRNPA1, HNRNPH1, HNRNPU, HSP90AA1, HSP90B1, HSPA2, HSPD1, HSPG2, HYAL1, IDE, IGF2R, IPO5, IQGAP1, ITGA6, ITM2B, KHSRP, KIF5B, KPNA3, KRT8, LAMC1, LAMP1, LAMP2, LDHA, LDHB, LDLR, LGALS1, LGALS3, LGMN, LIPA, LTA4H, MAN2B1, MCM2, MCM3, MCM5, ME1, MFGE8, MMP14, MSN, MTHFD1, MYH9, MYL6, NACA, NARS1, NCAM1, NDRG1, NECAP2, NME1, NRCAM, NUCB1, NUCLEOLIN, NUDCD2, P4HB, PACSIN2, PAFAH1B1, PARK7, PCBP1, PCMT1, PCSK9, PDIA4, PDIA6, PFN1, PGLS, PHGDH, PKM, PLOD2, PPA1, PPIA, PPIB, PPM1G, PPP2CA, PPT1, PRDX3, PRDX6, PRMT1, PROCR, PSAT1, PSMA2, PSMB2, PSMB4, PSMB5, PSMC1, PSMC2, PSMD1, PSMD2, PSMD3, PSMD4, PTBP1, PVR, QSOX1, RAB11A, RAB14, RAB7A, RAC1, RACGAP1, RAP1A, RAP2B, RBBP7, RBM3, ROBO1, RPL10A, RPL27, RPL6, RPL7, RPL8, RPS10, RPS13, RPS14, RPS16, RPS18, RPS19, RPS20, RPS3, RUVBL1, SCPEP1, SDCBP, SDF4, SERPINH1, SERPINI1, SGCE, SIL1, SIRPA, SLC25A5, SNCA, SNRPD2, SNRPE, SNX1, SNX2, SNX3, SOD1, SPTAN1, SRI, SRSF2, STRAP, SYNCRIP, SYNGR1, SYNGR2, TAX1BP3, TCEA1, TCN2, TF, TFG, THBS1, THOP1, TIMP1, TIMP2, TPM1, TPP2, TUBA1A, TUBB3, TWSG1, TXN, TXNRD1, UBE2L3, UGP2, VIM, VPS35, XPO1

Column: 41598_2024_51427_MOESM2_ESM.xlsx-4_shScrDMSO_Jensen_Enrichr-Unnamed_19
Caption: DMSO and shMfn1 TMZ cells, respectively, detected in three replicates per condition (Supplementary Dataset **S1**)  Supplementary Dataset S1
Genes (262): ACLY, ACP1, ACP2, ACTG1, ACTG2, ADAMTS4, AGA, ALDOA, ANLN, ANXA1, ANXA6, AP2A1, AP2M1, APEX1, APOE, ARHGDIA, ARHGDIB, ARSA, ARSB, ATIC, ATP6V0D1, B2M, BASP1, BCAT1, BLMH, BMP1, BTD, BUB3, CA14, CA6, CALM1, CALR, CAND1, CAPZA2, CBX1, CD2AP, CD44, CD47, CD9, CDC42, CDH2, CFL1, CHMP3, CKB, CLIC1, COL1A1, COPG2, CORO1C, CP, CPE, CRK, CST3, CTSB, CTSC, CTSD, CTTN, CYB5A, CYCS, DAG1, DBI, DBNL, DCPS, DCT, DLD, DPYSL2, EEF1A1, EFTUD2, EIF2A, EIF2S1, EIF4H, ENO1, ENO3, EZR, FAM3C, FBLN5, FDPS, FKBP1A, FLNA, FTH1, FUS, G3BP1, GAPDH, GART, GAS1, GM2A, GNAS, GPC1, GSN, GSR, GUSB, H3C1, HADH, HINT1, HK1, HNRNPA1, HNRNPA2B1, HNRNPC, HNRNPH1, HNRNPK, HSP90AA1, HSP90B1, HSPA4, HSPA9, HSPD1, HYAL1, IDE, IMPA1, IPO5, ITGA6, KHSRP, KIF5B, KPNA4, LAMP1, LAMP2, LDHA, LDHB, LDLR, LGALS1, LGALS3, LMAN2, LMNA, LMNB1, LTA4H, MAP2K1, MAP4, MCM3, MCM5, MCM6, MDH1, ME1, MET, MFGE8, MGAT2, MLANA, MMP14, MTAP, MYH9, NAGLU, NAMPT, NCAM1, NECAP2, NEDD4, NEO1, NEU1, NME1, NPC1, NPEPPS, NRCAM, P4HB, PABPC1, PARK7, PCBP1, PCMT1, PDIA3, PEBP1, PFKP, PGLS, PGM1, PGP, PHGDH, PLBD2, PLOD1, PLOD3, PLS3, PPA1, PPIB, PPIC, PPIH, PRDX1, PRDX4, PSMA1, PSMA3, PSMA6, PSMB2, PSMB3, PSMB4, PSMD2, PSMD3, PSMD4, PSMD6, PTBP1, PTGDS, PVR, QSOX1, RAB11A, RAB7A, RAC1, RAP2B, RBBP4, RBM3, REXO2, RHOG, ROBO1, RPL13, RPL26, RPL6, RPL7, RPL8, RPS11, RPS12, RPS14, RPS15A, RPS16, RPS18, RPS19, RPS2, RPS20, RPS3, RPS4X, RPS5, RUVBL1, SDCBP, SDF4, SERPINH1, SERPINI1, SF3B1, SGCE, SGSH, SH3GL1, SIAE, SIRPA, SLC3A2, SMPD1, SNCA, SNRPB, SNRPD3, SNX1, SNX3, SPTAN1, SPTBN1, SRI, STIP1, STMN1, STUB1, SYNCRIP, SYNGR1, SYNGR2, TAGLN2, TAX1BP3, TCEA1, TF, TFG, THBS1, THOP1, TIMP1, TIMP2, TLN1, TUBA1A, TUBB3, TXN, UBA1, UBE2K, UBE2L3, UGP2, VCL, VPS35, VPS37B, XPO1, YBX1, YWHAG, YWHAH, YWHAQ

Column: 41598_2024_51427_MOESM2_ESM.xlsx-4_shScrDMSO_Jensen_Enrichr-Unnamed_20
Caption: DMSO and shMfn1 TMZ cells, respectively, detected in three replicates per condition (Supplementary Dataset **S1**)  Supplementary Dataset S1
Genes (244): ACP1, ACP2, ACTG1, ACTR1B, ADAM9, ADAMTS1, ADSL, AGA, AGRN, AKR1B1, ALDOA, ANXA1, ANXA2, ANXA5, ANXA6, AP2M1, APEX1, APOD, APOE, ARF5, ARPC2, ATP1A1, ATP6V1B2, ATP6V1E1, ATP6V1G1, ATP6V1H, B2M, BASP1, BCAT1, BOC, BUB3, CA6, CACYBP, CALM1, CALR, CALU, CANX, CAPZA2, CAPZB, CCL5, CD44, CD47, CD9, CDC42, CDH2, CDK2, CFL1, CHMP4B, CLIC1, COPG1, COPG2, CPD, CPE, CRK, CST3, CTSB, CTSC, CTSD, CTTN, DAG1, DDB1, DDR2, DLD, DNAJB11, DPYSL2, DPYSL3, EEF1G, EHD1, EIF2A, EIF2S2, EIF3F, EIF4G1, EMILIN1, ENO3, ESD, EVA1B, EWSR1, FAM3C, FDPS, FKBP4, FLNA, GALC, GAPDH, GART, GLA, GLB1, GM2A, GNB1, GPC1, GRB2, GSN, GUSB, H3C1, HK1, HMGB1, HNRNPA1, HPRT1, HSP90AA1, HSP90B1, HSPA2, HSPA4, HSPA9, HSPD1, HSPH1, IFI30, ITGA6, ITM2B, KARS1, KHSRP, KIF5B, KPNA4, LAMP1, LAMP2, LDHA, LDHB, LDLR, LGALS1, LGALS3, LGMN, LIPA, LTA4H, MAN2B1, MANF, MAP4, MAT2A, MCAM, MCM2, MCM6, MDH2, ME1, MET, MFGE8, MGAT2, MGAT5, MINPP1, MMP14, MYADM, NAMPT, NCAM1, NEDD4, NEU1, NME1, NPC1, NUDCD2, OXCT1, P4HB, PAFAH1B1, PARK7, PCBP1, PCBP2, PCMT1, PDCD6IP, PDIA3, PGK1, PGM1, PGP, PLOD2, PPA1, PPIA, PPP1CB, PPP2R1A, PPT2, PRDX1, PSAP, PSAT1, PSMA6, PSMB1, PSMB2, PSMB5, PSMC1, PSMC2, PSMD1, PSMD2, PSMD4, PSMD6, PSPC1, PVR, RAB10, RAB14, RAB7A, RAC1, RACGAP1, RAET1E, RAN, RAP2B, RBBP4, RBBP7, RBM3, RPL18, RPL26, RPL27A, RPL6, RPL7, RPL7A, RPS10, RPS11, RPS13, RPS14, RPS18, RPS19, RPS23, RPS3, RPS9, SCLY, SDCBP, SERPINI1, SF3A1, SF3B1, SGCE, SH3GL1, SHISA5, SIL1, SIRPA, SLC25A4, SLC25A5, SMPD1, SNCA, SNX1, SNX2, SOD1, SORT1, SPTAN1, SPTBN1, ST3GAL1, STMN1, SYNGR1, SYNGR2, TAX1BP3, TFG, TIMP1, TIMP2, TLN1, TPT1, TUBB3, TXNDC5, UBE2K, UBE2N, UGP2, VCL, VPS35, XPO1, YWHAG, YWHAQ, YWHAZ

Column: 41598_2024_51427_MOESM2_ESM.xlsx-4_shScrDMSO_Jensen_Enrichr-Unnamed_21
Caption: DMSO and shMfn1 TMZ cells, respectively, detected in three replicates per condition (Supplementary Dataset **S1**)  Supplementary Dataset S1
Genes (214): ACP1, ACTG2, ADAM9, ADAMTS1, AGA, ANXA1, ANXA2, ANXA5, ANXA6, AP2M1, APEX1, APOE, ARF5, ARPC2, ARPC3, ARSA, ARSB, ATIC, ATP6AP1, ATP6V0D1, ATP6V1E1, ATP6V1H, B2M, BASP1, BMP1, BOC, BZW1, CA14, CA6, CALM1, CANX, CAPZB, CCT3, CD44, CD47, CD9, CDC42, CDH2, CDV3, CFL1, CFL2, CHMP2A, CHMP3, CHMP4B, CKB, CLIC1, COPE, COPG1, CRK, CST3, CTSB, CTSC, CTSD, DAG1, DCPS, DDB1, DDR2, DIP2B, DNAJC3, DPP7, DPYSL2, DPYSL3, EFNA5, EIF2S1, EMILIN1, ENO3, ENPP2, ESD, EVA1B, EWSR1, EZR, FKBP1A, FLNB, FTH1, GANAB, GART, GLRX5, GM2A, GNB1, GPC1, GRB2, GSR, HADH, HK1, HNRNPA3, HNRNPC, HPRT1, HSP90AA1, HSPA4, HSPA8, HYAL1, HYOU1, IDH1, ITGA6, ITPA, KARS1, KIF5B, LAMP1, LAMP2, LDHA, LDHB, LDLR, LGALS3, LMNA, MAP4, MAPRE1, MCM2, MCM6, MDH1, MDH2, ME1, MFGE8, MGAT5, MMP14, MYADM, MYH9, NCAM1, NEU1, NPEPPS, NPM1, NRCAM, NUCLEOLIN, NUDCD2, P4HB, PACSIN2, PAFAH1B1, PARK7, PCBP2, PCMT1, PDCD6IP, PDIA3, PFKP, PGK1, PGLS, PGM1, PHGDH, PKM, PLAUR, PLOD1, PLTP, POSTN, PPIA, PPP2CA, PPP2R1A, PRDX1, PRDX2, PSAP, PSMB1, PSMB3, PSMD1, PSMD2, PSMD3, PSMD4, PSMD6, PTGDS, PVR, RAB10, RAB7A, RAC1, RBBP4, RBM3, RPL26, RPL6, RPL7, RPL7A, RPS10, RPS11, RPS14, RPS18, RPS2, RPS20, RPS3, RPS5, RPS7, RUVBL1, SDF4, SERPINF1, SERPINI1, SF3B1, SH3GL1, SLC25A5, SMPD1, SNCA, SNRPB, SNRPD2, SNRPE, SNX1, SNX2, SRSF2, ST3GAL1, STMN1, SYNGR2, TAX1BP3, TBCA, TCEA1, TCN2, TCP1, TF, TFG, TIMP1, TIMP2, TMPO, TPM4, TPT1, TSPAN4, TXN, UBAP2L, USP5, VCL, VPS35, XPNPEP1, XPO1, YWHAG, YWHAQ

Column: 41598_2024_51427_MOESM2_ESM.xlsx-4_shScrDMSO_Jensen_Enrichr-Unnamed_22
Caption: DMSO and shMfn1 TMZ cells, respectively, detected in three replicates per condition (Supplementary Dataset **S1**)  Supplementary Dataset S1
Genes (203): ACO2, ACP1, ACP2, ACTN1, ADAM17, ADSL, AGA, AGT, ALDOA, ANXA2, ANXA5, ANXA6, AP2M1, APEX1, APOE, ARHGDIB, ARPC3, ARSA, ASL, ATP6V1B2, ATP6V1E1, ATP6V1G1, ATP6V1H, B2M, BROX, CA6, CALR, CBX3, CCL5, CCT2, CCT8, CD44, CD47, CDH2, CDK2, CFL1, CFL2, CHID1, CKB, CLIC1, COL5A3, COPE, COPG2, CP, CPE, CTSB, CTSC, CTSD, CTTN, CX3CL1, DAG1, DHFR, DLD, DNAJB11, DPYSL2, DPYSL3, EEF2, EIF4G1, ELAVL1, ENG, ENPP2, ESD, ETF1, EZR, FDPS, FKBP1A, FKBP4, FLNA, FLNB, FTH1, G3BP1, GANAB, GLRX3, GLRX5, GNAI2, GNAS, GOT2, GPC1, GPC6, GPNMB, GSR, GUSB, H4C1, HADH, HDGF, HSP90AA1, HSPA4, HSPA8, HSPA9, HSPD1, HSPH1, IDH2, ITGA6, ITM2B, KIF5B, KPNA2, KPNA3, KPNB1, LAMP1, LAMP2, LASP1, LDHA, LDLR, LGALS1, LGMN, LMNA, LRRC4B, MAGOHB, MAP2K1, MAPRE1, MCM3, MDH2, ME1, MGAT2, MOGS, MYADM, MYH9, NACA, NAMPT, NCAM1, NRCAM, PAFAH1B1, PCBP1, PDCD6IP, PDIA3, PFN1, PGLS, PGM1, PPIA, PPP2R1A, PROCR, PSAP, PSMA6, PSMC6, PSMD1, PSMD2, PSMD3, PSMD4, PSMD6, PVR, QPCT, QSOX1, RAB7A, RAC1, RACGAP1, RAN, RAP1A, RBBP4, RDX, RPL13, RPL27, RPL28, RPL7, RPS11, RPS12, RPS13, RPS14, RPS16, RPS18, RPS2, RPS3, RPS4X, RPS6, RPS8, RUVBL1, SCLY, SDCBP, SDF4, SERPINH1, SERPINI1, SH3GL1, SIRPA, SLC25A4, SMPD1, SNCA, SNRPB, SNRPD3, SPTBN1, SRI, SSBP1, ST3GAL1, ST6GAL1, STMN1, STUB1, STX7, TAX1BP3, TF, TFG, TIMP1, TIMP2, TLN1, TMEM106B, TNPO1, TPI1, TPM4, TUBB3, UBE2I, UBE2K, UPF1, VPS35, XPO1, YARS1, YWHAQ

Column: 41598_2024_51427_MOESM2_ESM.xlsx-4_shScrDMSO_Jensen_Enrichr-Unnamed_23
Caption: DMSO and shMfn1 TMZ cells, respectively, detected in three replicates per condition (Supplementary Dataset **S1**)  Supplementary Dataset S1
Genes (187): ACP2, ACTG1, ACTN1, ALDOA, ANGPT2, ANP32E, ANXA1, ANXA6, AP1B1, AP2M1, APEX1, API5, APOD, APOE, ARHGDIA, ARPC5, ASNS, ATIC, ATP6AP1, ATP6AP2, ATP6V0D1, ATP6V1G1, ATP6V1H, B2M, BASP1, BOC, CA6, CALM1, CAP1, CAPZB, CCL5, CCT7, CCT8, CD44, CD9, CDH2, CDK2, CFL1, CFL2, CHID1, CHMP4B, CKB, CORO1C, CPD, CPE, CTSB, CTSC, CTSD, CYCS, DAG1, DDX17, DIP2B, DPYSL2, DPYSL3, EEF1A2, EIF2S2, EIF3B, EIF3L, EIF4H, EMILIN1, ENPP2, ERP29, ETF1, EVA1B, EZR, FAM3C, FIGNL1, FLNA, FLNB, FUCA2, GAPDH, GLA, GLB1, GLRX3, GNAS, GNB1, GOT1, GOT2, GRB2, GUSB, H4C1, HADH, HINT1, HNRNPA1, HNRNPK, HSP90AA1, HSPA4, IPO5, IST1, ITGA6, ITM2B, ITPA, KIF5B, KPNA2, KPNA4, KPNB1, LAMP1, LAMP2, LDLR, LGALS1, LMAN2, MAP4, MCAM, ME1, NDRG1, NEO1, NEU1, NME1, NONO, NRCAM, NUCB1, NUCLEOLIN, P4HB, PACSIN2, PAFAH1B1, PCMT1, PDIA3, PDIA6, PGLS, PLAUR, PLD3, PPIB, PPP2R1A, PRDX1, PRDX6, PSAP, PSAT1, PSMD1, PSMD3, PSMD6, PSPH, PTGDS, QSOX1, RAB7A, RAC1, RACGAP1, RAN, RBBP7, RBM3, RCC2, RDX, ROBO1, RPL18, RPL26, RPL27, RPS10, RPS11, RPS12, RPS14, RPS19, RPS2, RPS20, RPS5, RPS6, RPS9, RPSA, SERPINF1, SH3GL1, SLC16A1, SLC25A4, SLC25A5, SNCA, SNRPD2, SNX1, SOD1, SRSF2, SSBP1, ST6GAL1, STUB1, STX7, TALDO1, TAX1BP3, TCP1, TFG, TIMP1, TIMP2, TKT, TMOD3, TMPO, TNPO1, TUBB3, UAP1L1, UPF1, VAT1, VIM, VPS28, VPS35

Column: 41598_2024_51427_MOESM2_ESM.xlsx-4_shScrDMSO_Jensen_Enrichr-Unnamed_24
Caption: DMSO and shMfn1 TMZ cells, respectively, detected in three replicates per condition (Supplementary Dataset **S1**)  Supplementary Dataset S1
Genes (189): ACOT7, ACP1, ACP2, ACTN1, ACTN4, ADSL, AGA, AGRN, ANGPT2, ANXA1, ANXA2, ANXA5, ANXA6, AP1B1, AP2M1, APEX1, APLP2, APOD, APOE, ARHGDIA, ARSB, ATIC, ATP1B3, ATP6AP2, ATP6V0D1, ATP6V1E1, ATP6V1G1, B2M, BASP1, BUB3, CA14, CA6, CALM1, CBX1, CCT5, CD9, CDH2, CDK2, CFL1, CFL2, CHID1, COPG1, CP, CRK, CTSB, CTSC, CTSD, CYB5A, DAG1, DBNL, DCPS, DDX17, DIP2B, DLD, DNAJA2, DNAJB11, DNAJC3, DPYSL2, DPYSL3, DSTN, EIF2S1, EIF5, EIF5A, ELAVL1, ENPP2, EPDR1, EVA1B, EZR, FKBP4, FLNA, FLNB, GAPDH, GLOD4, GNAS, GOT2, GPC1, GSN, GSR, GUSB, HADH, HK1, HNRNPA1, HNRNPC, HNRNPH1, HSP90AA1, HSP90B1, HSPA8, HSPA9, IDH1, IDH2, IMPA1, IST1, ITGA6, KPNA4, LAMP2, LGALS1, LGALS3, LGMN, LMNA, MAGOHB, MAP2K1, MAP4, MAPRE1, MDH1, MET, MSN, NEO1, NEU1, NME1, NUDT21, OTUB1, PACSIN2, PCBP2, PDCD6IP, PDIA3, PDIA6, PFN1, PGK1, PGLS, PGM1, PGP, PLBD2, POSTN, PPIA, PPIB, PPID, PRDX6, PSMB1, PSMD2, PSMD4, PSMD6, PSPH, QPCT, QSOX1, RAB7A, RAC1, RAN, RAP2B, RDX, RHOG, RPL17, RPL26, RPL35A, RPL7A, RPS10, RPS11, RPS12, RPS13, RPS18, RPS19, RPS2, RPS23, RPS3, RPS5, RPS6, RPS7, RUVBL1, SDCBP, SDF4, SERPINH1, SF3A1, SH3GL1, SIL1, SLC25A5, SMPD1, SNRPD3, SOD1, SORT1, SPTAN1, SPTBN1, SRSF2, ST3GAL1, STMN1, STX7, TCP1, TF, THOP1, TIMP1, TIMP2, TKT, TLN1, TNPO1, TPI1, UBAP2L, UPF1, USP5, VPS35, XPNPEP1, YWHAG

Column: 41598_2024_51427_MOESM2_ESM.xlsx-4_shScrDMSO_Jensen_Enrichr-Unnamed_25
Caption: DMSO and shMfn1 TMZ cells, respectively, detected in three replicates per condition (Supplementary Dataset **S1**)  Supplementary Dataset S1
Genes (182): ACP1, ACP2, ACTN1, ACTN4, ADAM10, ADAM9, ADSL, AGA, AKR1A1, ALDOA, ANXA1, ANXA2, ANXA5, ANXA6, AP1B1, AP2B1, AP2M1, API5, APLP2, APOE, ARSB, ATIC, ATP6AP1, ATP6V0D1, ATP6V1B2, ATP6V1E1, B2M, CALM1, CALR, CANX, CAPZB, CCL5, CCT4, CD44, CD47, CD9, CDC42, CFL1, CHID1, CLIC1, COPE, CTSB, CTSC, CYB5A, CYCS, DAG1, DBNL, DCPS, DHFR, DIP2B, DLD, DPYSL2, DPYSL3, DSTN, EIF3G, EIF4G1, EIF5A, EMILIN1, ENG, EWSR1, EZR, FAM3C, FASN, FKBP4, FLNA, FN1, FTH1, GALK1, GAPDH, GLA, GNG12, GSTM1, GUSB, HADH, HNRNPA1, HNRNPA2B1, HNRNPA3, HNRNPF, HNRNPL, HSP90AA1, HSPA4, HSPA8, HSPD1, HSPE1, HSPG2, IFNAR2, IGF2R, ITGA6, ITM2B, KIF23, KIF5B, KPNB1, KRT8, LAMP1, LAMP2, LDLR, LGALS1, LRRC4B, MAPRE1, MCM2, MCM3, MDH1, MDH2, ME1, NAMPT, NCAM1, NRCAM, PACSIN2, PAFAH1B1, PDIA3, PDIA6, PGD, PGLS, PGM1, PHGDH, PLAUR, PLBD2, POSTN, PPIA, PPIH, PSAT1, PSMA3, PSMA5, PSMA6, PSMD1, PSMD2, PSMD3, PSMD6, PTGDS, RAB14, RAC1, RAN, RANBP1, RBBP7, REXO2, RPL19, RPL28, RPS10, RPS11, RPS13, RPS16, RPS18, RPS2, RPS3, RPS3A, RPS6, RPS8, SEMA4C, SERPINF1, SFPQ, SIL1, SIRPA, SLC25A4, SLC25A5, SNCA, SNRPD2, SNRPD3, SOD1, SORT1, SPTAN1, SPTBN1, STMN1, STUB1, SUMF1, SYNGR2, TCP1, TF, TFG, TIMP1, TIMP2, TKT, TLN1, TMOD3, TMPO, TXNDC17, UNC5C, USP5, VCL, VPS35, VPS37C, XPNPEP1, YWHAG

Column: 41598_2024_51427_MOESM2_ESM.xlsx-4_shScrDMSO_Jensen_Enrichr-Unnamed_26
Caption: DMSO and shMfn1 TMZ cells, respectively, detected in three replicates per condition (Supplementary Dataset **S1**)  Supplementary Dataset S1
Genes (177): ACOT7, ACP1, ACP2, ACTN1, ACTN4, ADAM10, AGA, AGRN, AGT, AKR1A1, ANP32E, ANXA1, ANXA2, ANXA5, AP1B1, AP2M1, APEX1, API5, APLP2, APOD, APOE, ARSA, ATP1B3, ATP6V1E1, B2M, BUB3, CALM1, CANX, CCT3, CD47, CDH13, CDH2, CFL1, CHID1, CLIC1, COTL1, CS, CTSC, CTSD, CYCS, DAG1, DDX17, DDX39B, DHFR, DIP2B, DPYSL2, DPYSL3, DYNC1H1, EEF1A1, EEF2, EIF3B, EIF3E, EIF3F, EIF3L, EIF5A, ENG, ERP29, FAM3C, FKBP1A, FKBP4, FLNB, FUCA2, GAA, GALK1, GAPDH, GLRX3, GOT2, GPC6, GSR, GUSB, H4C1, HNRNPA2B1, HSP90AA1, HSPA2, HSPA4, HSPA8, HSPE1, HSPG2, IDH1, IMPDH2, ITGA4, KHSRP, KIF5B, KRT8, LAMP2, LDHB, LRRC4B, MAP2K1, MAP4, MAPRE1, MCAM, MCM3, MCM5, MDH1, MFGE8, NCAM1, NEO1, NME1, NRCAM, PACSIN2, PAFAH1B1, PDCD6IP, PDIA4, PFKP, PGAM1, PGM1, PLAUR, PLS3, PPID, PPP5C, PRDX6, PSMA4, PSMA6, PSMC5, PSMD1, PSMD2, PSMD3, PSPH, PTGDS, RAB11A, RAB7A, RAC1, REXO2, RPL13A, RPL19, RPL28, RPS10, RPS11, RPS12, RPS13, RPS19, RPS3, RPS6, RPS7, RPS8, RPSA, RUVBL1, SDCBP, SERPINF1, SERPINH1, SH3GL1, SIRPA, SLC25A4, SLC39A10, SNCA, SNRPB, SNX2, SORT1, SPTAN1, SPTBN1, ST6GAL1, STMN1, STX7, TALDO1, TCP1, TF, TFG, TIMP1, TIMP2, TKT, TMOD3, TMPO, TNPO1, TPI1, TPM1, TPT1, TWSG1, TXNL1, UBE2K, UNC5C, UPF1, VCL, VPS28, VPS37B, XPO1, YWHAG, YWHAZ

Column: 41598_2024_51427_MOESM2_ESM.xlsx-4_shScrDMSO_Jensen_Enrichr-Unnamed_27
Caption: DMSO and shMfn1 TMZ cells, respectively, detected in three replicates per condition (Supplementary Dataset **S1**)  Supplementary Dataset S1
Genes (160): ACOT7, ACTN1, ACTN4, ADAM17, AKR1A1, ALDOA, ANLN, ANP32E, ANXA2, ANXA5, AP1B1, AP2B1, AP2M1, APLP2, APOE, ARHGDIB, ARPC4, ATP1B3, ATP6AP1, ATP6V0D1, ATP6V1E1, ATP6V1G1, B2M, B3GNT2, BASP1, BOC, CANX, CAPZB, CCT2, CCT8, CD2AP, CD44, CD9, CFL1, CHID1, COL1A1, CS, CTSA, CTSB, CYCS, DDX17, DPYSL3, EDF1, EEF1A1, EEF1A2, EEF2, EIF2S2, EIF3B, EIF3H, EIF3I, ENPP5, EVA1B, EXTL2, EZR, FKBP3, FKBP4, FN1, FUS, GAPDH, GNB1, GOT1, GOT2, GPC6, GSR, H4C1, HIC2, HNRNPA1, HSP90AA1, HSPA4, HSPA8, HSPG2, IDH2, IFNAR2, IGF2R, KPNB1, KRT8, MAGOHB, MAP2K1, MAP4, MARCKSL1, MCM2, MCM5, MCM6, MDH2, MET, MIF, MOGS, MSN, MYH9, NAMPT, NEO1, NPM1, NRCAM, OTUB1, PACSIN2, PAFAH1B1, PDCD6IP, PFKP, PGM1, PGP, PHGDH, PKM, PLAUR, PLS3, POSTN, PPIH, PPT1, PSMA1, PSMA4, PSMC3, PSMD2, PSMD3, PSPC1, QSOX1, RAC1, RAD23B, RANGAP1, RAP2B, RAP2C, RCC2, RPL35A, RPS12, RPS13, RPS18, RPS23, RPS26, RPS8, RUVBL1, SDCBP, SERPINF1, SF3B1, SH3GL1, SLC25A5, SNCA, SND1, SNRPD3, SNRPG, SOD1, SPTAN1, SPTBN1, ST6GAL1, STMN1, STUB1, STX7, TALDO1, TF, TIMP1, TLN1, TMOD3, TMPO, TPI1, TPP2, TUBB3, TWSG1, UBE2I, VCL, VPS35, VPS37C, XPNPEP1, YWHAG

Column: 41598_2024_51427_MOESM2_ESM.xlsx-4_shScrDMSO_Jensen_Enrichr-Unnamed_28
Caption: DMSO and shMfn1 TMZ cells, respectively, detected in three replicates per condition (Supplementary Dataset **S1**)  Supplementary Dataset S1
Genes (158): ACOT7, ACP2, ACTN1, ACTN4, ADAM10, AGT, ANGPT2, ANXA1, ANXA2, ANXA5, AP1B1, AP2B1, AP2M1, APEX1, APLP2, ARCN1, ARHGDIB, ARPC5, ARSA, ARSB, ATP1B3, ATP6V0D1, ATP6V1G1, B2M, BOC, BUB3, CA14, CALM1, CALR, CBX3, CCT7, CD44, CDK2, CHMP4B, CS, CTSB, CTSD, CYB5A, CYCS, DAG1, DDB1, DDX17, DHFR, DNAJC3, DPYSL2, DPYSL3, DYNC1H1, EEF1A2, EIF2S1, EIF2S2, EIF4G1, EIF5, ENPP2, EWSR1, EZR, FUCA1, FUS, GAA, GALC, GALK1, GAPDH, GLRX5, GNAS, GNG12, GSN, GSR, GSTO1, GUSB, HADH, HNRNPC, HNRNPK, HSP90AA1, HSPA8, HSPG2, IDH1, ITGA4, ITGA6, KARS1, KPNA2, KRT8, LAMP1, LDLR, MAP2K1, MARCKS, MCM5, MDH1, MIF, MLANA, NAMPT, NAPA, NCAM1, NPM1, NRCAM, NSFL1C, PAFAH1B1, PDIA4, PFN1, PGD, PGK1, PGM1, PKM, PLAUR, PLBD2, POSTN, PPP2R1A, PRDX6, PSMA2, PSMA5, PSMA6, PSMC3, PSMD1, PSMD2, PSMD3, PSPH, QPCT, RAB11A, RAB1A, RAC1, RAN, RAP2B, RHOG, RPL19, RPL27A, RPS11, RPS12, RPS23, RPS28, RPS3A, RPS5, RRM2, SERPINF1, SLC39A10, SMPD1, SNCA, SND1, SNRPE, SOD1, SORT1, SPTBN1, ST6GAL1, STMN1, STX12, STX7, TF, TFG, TIMP1, TKT, TLN1, TM4SF1, TPI1, UNC5C, UPF1, VCL, VIM, VPS37B, XPO1, YWHAG, YWHAZ

Column: 41598_2024_51427_MOESM2_ESM.xlsx-4_shScrDMSO_Jensen_Enrichr-Unnamed_29
Caption: DMSO and shMfn1 TMZ cells, respectively, detected in three replicates per condition (Supplementary Dataset **S1**)  Supplementary Dataset S1
Genes (152): ACTN4, ACTR3, ADAM10, ADAM17, ADAM9, ADSL, AGRN, AIMP1, ALDOA, ANXA1, ANXA2, AP1B1, AP2B1, AP2M1, APEX1, ATP1B3, ATP6AP1, ATP6AP2, ATP6V0D1, ATP6V1G1, AZGP1, B2M, BTD, CALM1, CALR, CALU, CCT7, CD109, CD2AP, CD44, CDH2, CDK2, CDV3, CFL2, CLIC1, COPA, COTL1, CTSB, CTSC, CTSD, CTTN, DAG1, DBNL, DDX39B, DPYSL2, DPYSL3, EEF1A1, EEF1A2, EEF1D, EFHD2, EIF2S1, EIF3L, ERP29, ERP44, EZR, FAM3C, FDPS, FUS, GART, GLRX5, GOT1, GOT2, GPC6, GSR, GSTM1, HNRNPA1, HNRNPC, HPRT1, HSPA2, HSPE1, HSPG2, IGF2R, IGFBP4, ITGA4, ITM2B, KRT8, L1CAM, LAMP2, LMAN2, LTA4H, MAPRE1, MCM3, MCM6, MDH2, MIF, MMP14, NAMPT, NAP1L1, NPC1, NRCAM, NUCB1, NUCLEOLIN, P4HB, PAFAH1B1, PDIA3, PGD, PLBD2, PMEL, POSTN, PPIH, PPT1, PRDX6, PROCR, PSMA2, PSMA6, PSMD1, PSME3, QPCT, RAB11A, RAB14, RAB1A, RAB7A, RAN, RAP2C, RCC2, RPL24, RPS10, RPS27, RPS5, RPS9, RUVBL1, SERPINF1, SFPQ, SH3GL1, SHISA5, SLC16A1, SLC25A4, SND1, SNRPA1, SPTBN1, STMN1, STX7, TF, TIMP2, TKT, TLN1, TMOD3, TMPO, TPM1, TPM3, TUBA4A, TUBB3, UBE2I, UBE2K, UNC5C, USP5, VCL, VPS35, VPS37C, XPNPEP1, YWHAH, YWHAZ
